Paper: PMC4492923
Gene lists read by software from the paper's tables and supplementary files (Rummagene). Names were converted to human gene symbols, whatever the organism studied; row order is not kept.

Column: pone.0132113.pdf-0-Gene
Genes (10): HSD11B1, AR, ADCY6, IRS1, PCK2, INSR, HSD11B2, GAPDH, ADCY5, G6PC1
